Source: Rummagene, which extracts columns of genes from supplementary tables. Genes are given as human symbols even where the study used another organism, and not in the table's order.

Genes (16): ANXA1, DNTT, F13A1, LGALS1, MPO, NHERF1, OXA1L, PLAC8, PRG2, PTGR1, RPN1, SERPINB5, TMED2, TOP2A, UBA2, WAS
Column: 42003_2022_3340_MOESM7_ESM.xlsx-Enrichr_MSigDB-H_-_YWT-Up-Genes
Caption: the downregulated genes in old mice included E2F targets, G2-M checkpoint, etc. (Supplementary Data **4**)  Supplementary Data 4

Genes (8): A1BG, AASS, ABCB7, ACKR5, ADAM17, ANKRD1, ARID1B, EPHX3
Column: 42003_2022_3340_MOESM9_ESM.xlsx-c2_cp_COH_v3_0_symbols-ABCB7
Caption: chips (Affymetrix). Microarray data analysis was performed using Partek® Genomics Suite® (Partek Inc. release **6**)  Supplementary Data 6

Genes (7): A2M, ABCE1, ACAD8, ADNP, ARID1B, COMMD3, VRTN
Column: 42003_2022_3340_MOESM9_ESM.xlsx-c2_cp_COH_v3_0_symbols-ACAD8
Caption: chips (Affymetrix). Microarray data analysis was performed using Partek® Genomics Suite® (Partek Inc. release **6**)  Supplementary Data 6

Genes (6): ABL1, ACTA1, ADH5, BMP7, CDC25A, EOMES
Column: 42003_2022_3340_MOESM9_ESM.xlsx-c2_cp_COH_v3_0_symbols-ADH5
Caption: chips (Affymetrix). Microarray data analysis was performed using Partek® Genomics Suite® (Partek Inc. release **6**)  Supplementary Data 6

Genes (7): ACHE, ACTC1, ADSL, APLP2, BRWD1, CHEK2, FOXO1
Column: 42003_2022_3340_MOESM9_ESM.xlsx-c2_cp_COH_v3_0_symbols-ADSL
Caption: chips (Affymetrix). Microarray data analysis was performed using Partek® Genomics Suite® (Partek Inc. release **6**)  Supplementary Data 6

Genes (6): ACTN3, ACVR1, ARSA, CBX5, CLDN6, HESX1
Column: 42003_2022_3340_MOESM9_ESM.xlsx-c2_cp_COH_v3_0_symbols-AK3L1
Caption: chips (Affymetrix). Microarray data analysis was performed using Partek® Genomics Suite® (Partek Inc. release **6**)  Supplementary Data 6

Genes (7): ACVR1B, ADAM23, ALDH7A1, ATP6V0B, CCNA2, HHEX, TXLNG
Column: 42003_2022_3340_MOESM9_ESM.xlsx-c2_cp_COH_v3_0_symbols-ALDH7A1
Caption: chips (Affymetrix). Microarray data analysis was performed using Partek® Genomics Suite® (Partek Inc. release **6**)  Supplementary Data 6

Genes (7): ADD2, AKAP8, ALDOC, AZU1, CDC6, CYP26A1, HMG20A
Column: 42003_2022_3340_MOESM9_ESM.xlsx-c2_cp_COH_v3_0_symbols-ALDOC
Caption: chips (Affymetrix). Microarray data analysis was performed using Partek® Genomics Suite® (Partek Inc. release **6**)  Supplementary Data 6

Genes (8): ALPL, AMOTL2, ANAPC1, APPBP2, BST1, CDCA5, DBNDD1, IFI16
Column: 42003_2022_3340_MOESM9_ESM.xlsx-c2_cp_COH_v3_0_symbols-AMOTL2
Caption: chips (Affymetrix). Microarray data analysis was performed using Partek® Genomics Suite® (Partek Inc. release **6**)  Supplementary Data 6

Genes (7): AMD1, ANAPC10, ANP32E, CDT1, DSCC1, IRX2, TSPO
Column: 42003_2022_3340_MOESM9_ESM.xlsx-c2_cp_COH_v3_0_symbols-ANP32E
Caption: chips (Affymetrix). Microarray data analysis was performed using Partek® Genomics Suite® (Partek Inc. release **6**)  Supplementary Data 6

Genes (8): ANAPC11, ANGEL2, APEX1, ATF2, CA11, CDYL, DNMT3A, JARID2
Column: 42003_2022_3340_MOESM9_ESM.xlsx-c2_cp_COH_v3_0_symbols-APEX1
Caption: chips (Affymetrix). Microarray data analysis was performed using Partek® Genomics Suite® (Partek Inc. release **6**)  Supplementary Data 6

Genes (8): ANAPC13, AP1M2, ATP5PF, BCAT1, CD14, CEBPZ, DTYMK, KLF5
Column: 42003_2022_3340_MOESM9_ESM.xlsx-c2_cp_COH_v3_0_symbols-ATP5J
Caption: chips (Affymetrix). Microarray data analysis was performed using Partek® Genomics Suite® (Partek Inc. release **6**)  Supplementary Data 6

Genes (8): ANAPC2, ARL5B, ATP5PO, BTAF1, CEBPE, CHAF1A, EPHA1, MED12
Column: 42003_2022_3340_MOESM9_ESM.xlsx-c2_cp_COH_v3_0_symbols-ATP5O
Caption: chips (Affymetrix). Microarray data analysis was performed using Partek® Genomics Suite® (Partek Inc. release **6**)  Supplementary Data 6

Genes (7): ANAPC4, ATP1A2, BANF1, CALCR, COMMD7, ERCC6L, MLLT10
Column: 42003_2022_3340_MOESM9_ESM.xlsx-c2_cp_COH_v3_0_symbols-AURKA
Caption: chips (Affymetrix). Microarray data analysis was performed using Partek® Genomics Suite® (Partek Inc. release **6**)  Supplementary Data 6

Genes (8): ANAPC5, AURKB, BAX, CDK6, COL3A1, CRABP2, ETV4, MSC
Column: 42003_2022_3340_MOESM9_ESM.xlsx-c2_cp_COH_v3_0_symbols-AURKB
Caption: chips (Affymetrix). Microarray data analysis was performed using Partek® Genomics Suite® (Partek Inc. release **6**)  Supplementary Data 6

Genes (8): ANAPC7, AUTS2, BTF3, CORO2A, CRYZ, DEK, GDF3, KAT6A
Column: 42003_2022_3340_MOESM9_ESM.xlsx-c2_cp_COH_v3_0_symbols-BANF1
Caption: chips (Affymetrix). Microarray data analysis was performed using Partek® Genomics Suite® (Partek Inc. release **6**)  Supplementary Data 6

Genes (8): ANLN, ATF6B, AZIN1, BRIX1, CLIP2, DIDO1, GJC1, NANOG
Column: 42003_2022_3340_MOESM9_ESM.xlsx-c2_cp_COH_v3_0_symbols-BAX
Caption: chips (Affymetrix). Microarray data analysis was performed using Partek® Genomics Suite® (Partek Inc. release **6**)  Supplementary Data 6

Genes (6): APOBEC3B, APP, BCL2L12, DNAJB6, GOLGA7, NFE2L3
Column: 42003_2022_3340_MOESM9_ESM.xlsx-c2_cp_COH_v3_0_symbols-BCAT1
Caption: chips (Affymetrix). Microarray data analysis was performed using Partek® Genomics Suite® (Partek Inc. release **6**)  Supplementary Data 6

Genes (6): BIRC5, DNMT3A, ECE2, GPR19, JADE1, NAE1
Column: 42003_2022_3340_MOESM9_ESM.xlsx-c2_cp_COH_v3_0_symbols-BIRC5
Caption: chips (Affymetrix). Microarray data analysis was performed using Partek® Genomics Suite® (Partek Inc. release **6**)  Supplementary Data 6

Genes (7): ASPM, BMPR1A, CBX3, EED, ENPP2, LPAR4, PHF8
Column: 42003_2022_3340_MOESM9_ESM.xlsx-c2_cp_COH_v3_0_symbols-BLM
Caption: chips (Affymetrix). Microarray data analysis was performed using Partek® Genomics Suite® (Partek Inc. release **6**)  Supplementary Data 6

Genes (8): ATM, BOP1, CCNC, ENPP1, EOMES, GABARAP, HELLS, POLR3G
Column: 42003_2022_3340_MOESM9_ESM.xlsx-c2_cp_COH_v3_0_symbols-BTF3
Caption: chips (Affymetrix). Microarray data analysis was performed using Partek® Genomics Suite® (Partek Inc. release **6**)  Supplementary Data 6

Genes (8): AURKA, BRWD1, CCND2, ENSA, ESF1, HESX1, HNF4A, POU5F1
Column: 42003_2022_3340_MOESM9_ESM.xlsx-c2_cp_COH_v3_0_symbols-BUB1
Caption: chips (Affymetrix). Microarray data analysis was performed using Partek® Genomics Suite® (Partek Inc. release **6**)  Supplementary Data 6

Genes (7): AEN, AURKB, BUB1, CCT5, ETV1, HOMER3, PRDM14
Column: 42003_2022_3340_MOESM9_ESM.xlsx-c2_cp_COH_v3_0_symbols-BUB1B
Caption: chips (Affymetrix). Microarray data analysis was performed using Partek® Genomics Suite® (Partek Inc. release **6**)  Supplementary Data 6

Genes (8): BCAT1, BUB1B, CDCA3, ETV4, KAT2A, L1TD1, PRUNE1, REST
Column: 42003_2022_3340_MOESM9_ESM.xlsx-c2_cp_COH_v3_0_symbols-BUB3
Caption: chips (Affymetrix). Microarray data analysis was performed using Partek® Genomics Suite® (Partek Inc. release **6**)  Supplementary Data 6

Genes (8): BCL6, BUB3, CDCA7, FOXD3, GRIK5, INPP5A, LIN28A, SALL1
Column: 42003_2022_3340_MOESM9_ESM.xlsx-c2_cp_COH_v3_0_symbols-BXDC2
Caption: chips (Affymetrix). Microarray data analysis was performed using Partek® Genomics Suite® (Partek Inc. release **6**)  Supplementary Data 6

Genes (8): BIRC5, BRIX1, CHEK2, FOXO1, GTF2F2, MCM10, SOX2, TAOK3
Column: 42003_2022_3340_MOESM9_ESM.xlsx-c2_cp_COH_v3_0_symbols-C11orf48
Caption: chips (Affymetrix). Microarray data analysis was performed using Partek® Genomics Suite® (Partek Inc. release **6**)  Supplementary Data 6

Genes (8): ABCA1, BLM, CKAP2, DDIAS, FUBP1, GTF2H3, MYBL2, STAT3
Column: 42003_2022_3340_MOESM9_ESM.xlsx-c2_cp_COH_v3_0_symbols-C2orf47
Caption: chips (Affymetrix). Microarray data analysis was performed using Partek® Genomics Suite® (Partek Inc. release **6**)  Supplementary Data 6

Genes (8): ANP32E, BRCA2, CKS1B, GNPTAB, HADH, INTS13, NANOG, TAF12
Column: 42003_2022_3340_MOESM9_ESM.xlsx-c2_cp_COH_v3_0_symbols-CBX3
Caption: chips (Affymetrix). Microarray data analysis was performed using Partek® Genomics Suite® (Partek Inc. release **6**)  Supplementary Data 6

Genes (9): ABCC1, BUB1, CKS2, GRHL2, HARS2, LBR, NCAPH, PARPBP, TAL1
Column: 42003_2022_3340_MOESM9_ESM.xlsx-c2_cp_COH_v3_0_symbols-CCDC5
Caption: chips (Affymetrix). Microarray data analysis was performed using Partek® Genomics Suite® (Partek Inc. release **6**)  Supplementary Data 6

Genes (9): ABCG1, BUB1B, CLPP, HELLS, HMGCS1, LEPR, MIS18BP1, ORC1, TBL1XR1
Column: 42003_2022_3340_MOESM9_ESM.xlsx-c2_cp_COH_v3_0_symbols-CCNA2
Caption: chips (Affymetrix). Microarray data analysis was performed using Partek® Genomics Suite® (Partek Inc. release **6**)  Supplementary Data 6

Genes (8): ABCG2, BUB3, COQ3, HESX1, HNRNPD, ORC2, TCF20, VRTN
Column: 42003_2022_3340_MOESM9_ESM.xlsx-c2_cp_COH_v3_0_symbols-CCNB2
Caption: chips (Affymetrix). Microarray data analysis was performed using Partek® Genomics Suite® (Partek Inc. release **6**)  Supplementary Data 6

Genes (7): ABHD8, AKIRIN1, BORA, EMC8, HHEX, POU5F1, TCF7L1
Column: 42003_2022_3340_MOESM9_ESM.xlsx-c2_cp_COH_v3_0_symbols-CCNC
Caption: chips (Affymetrix). Microarray data analysis was performed using Partek® Genomics Suite® (Partek Inc. release **6**)  Supplementary Data 6

Genes (7): ABL1, COX5B, HMG20A, PRDM14, SKA1, THEMIS2, TLE3
Column: 42003_2022_3340_MOESM9_ESM.xlsx-c2_cp_COH_v3_0_symbols-CCND1
Caption: chips (Affymetrix). Microarray data analysis was performed using Partek® Genomics Suite® (Partek Inc. release **6**)  Supplementary Data 6

Genes (9): ACOT1, C1QBP, CAMK2D, CRABP2, HMGA1, HSPE1, MYL4, PRKD3, ZEB2
Column: 42003_2022_3340_MOESM9_ESM.xlsx-c2_cp_COH_v3_0_symbols-CCND2
Caption: chips (Affymetrix). Microarray data analysis was performed using Partek® Genomics Suite® (Partek Inc. release **6**)  Supplementary Data 6

Genes (8): ACOX1, CAMK2G, CSE1L, HMGB3, MGME1, NFKBIA, PWP2, ZFP36L1
Column: 42003_2022_3340_MOESM9_ESM.xlsx-c2_cp_COH_v3_0_symbols-CCNF
Caption: chips (Affymetrix). Microarray data analysis was performed using Partek® Genomics Suite® (Partek Inc. release **6**)  Supplementary Data 6

Genes (8): ACTN1, CSRP2, IFI16, MIS18A, NPC2, PRIMPOL, RBM4, ZIC1
Column: 42003_2022_3340_MOESM9_ESM.xlsx-c2_cp_COH_v3_0_symbols-CCT5
Caption: chips (Affymetrix). Microarray data analysis was performed using Partek® Genomics Suite® (Partek Inc. release **6**)  Supplementary Data 6

Genes (8): ACTR3B, CTNNA1, ILF3, NDUFAF4, NUMB, RRP9, ZIC2, ZNF830
Column: 42003_2022_3340_MOESM9_ESM.xlsx-c2_cp_COH_v3_0_symbols-CDC2
Caption: chips (Affymetrix). Microarray data analysis was performed using Partek® Genomics Suite® (Partek Inc. release **6**)  Supplementary Data 6

Genes (7): ADAMTS1, CTSC, HAUS1, IRX2, SLC5A6, TDRP, ZIC3
Column: 42003_2022_3340_MOESM9_ESM.xlsx-c2_cp_COH_v3_0_symbols-CDC20
Caption: chips (Affymetrix). Microarray data analysis was performed using Partek® Genomics Suite® (Partek Inc. release **6**)  Supplementary Data 6

Genes (7): ADARB1, CACHD1, CCNA1, CRIPTO, CYCS, JARID2, PGD
Column: 42003_2022_3340_MOESM9_ESM.xlsx-c2_cp_COH_v3_0_symbols-CDC34
Caption: chips (Affymetrix). Microarray data analysis was performed using Partek® Genomics Suite® (Partek Inc. release **6**)  Supplementary Data 6

Genes (8): ADCY6, CAMKV, CCNA2, DAP3, KDM3A, KIF2A, PRLR, WSCD1
Column: 42003_2022_3340_MOESM9_ESM.xlsx-c2_cp_COH_v3_0_symbols-CDC6
Caption: chips (Affymetrix). Microarray data analysis was performed using Partek® Genomics Suite® (Partek Inc. release **6**)  Supplementary Data 6

Genes (7): ADCY9, CAPRIN2, CCNB1, DARS2, KLF5, PTP4A2, ZIC3
Column: 42003_2022_3340_MOESM9_ESM.xlsx-c2_cp_COH_v3_0_symbols-CDC7
Caption: chips (Affymetrix). Microarray data analysis was performed using Partek® Genomics Suite® (Partek Inc. release **6**)  Supplementary Data 6

Genes (6): ADM, CASP3, CCNB2, DDX18, LIN28A, RAB32
Column: 42003_2022_3340_MOESM9_ESM.xlsx-c2_cp_COH_v3_0_symbols-CDCA3
Caption: chips (Affymetrix). Microarray data analysis was performed using Partek® Genomics Suite® (Partek Inc. release **6**)  Supplementary Data 6

Genes (6): ADRB2, CBS, CCND1, DEK, MCM2, NME1
Column: 42003_2022_3340_MOESM9_ESM.xlsx-c2_cp_COH_v3_0_symbols-CDCA5
Caption: chips (Affymetrix). Microarray data analysis was performed using Partek® Genomics Suite® (Partek Inc. release **6**)  Supplementary Data 6

Genes (7): AFF4, CBX5, CCNE1, DHX9, MCM3, OGT, RENBP
Column: 42003_2022_3340_MOESM9_ESM.xlsx-c2_cp_COH_v3_0_symbols-CDCA7
Caption: chips (Affymetrix). Microarray data analysis was performed using Partek® Genomics Suite® (Partek Inc. release **6**)  Supplementary Data 6

Genes (7): AGTR2, CCAR1, CCNE2, DLAT, MCM4, ORC5, SLC22A4
Column: 42003_2022_3340_MOESM9_ESM.xlsx-c2_cp_COH_v3_0_symbols-CDCA8
Caption: chips (Affymetrix). Microarray data analysis was performed using Partek® Genomics Suite® (Partek Inc. release **6**)  Supplementary Data 6

Genes (7): AHRR, CCNA2, CCNF, DNMT1, MCM5, PDE4DIP, STK17B
Column: 42003_2022_3340_MOESM9_ESM.xlsx-c2_cp_COH_v3_0_symbols-CDK4
Caption: chips (Affymetrix). Microarray data analysis was performed using Partek® Genomics Suite® (Partek Inc. release **6**)  Supplementary Data 6

Genes (6): CCNB1, CCNG1, DPP3, MCM6, PEX6, STX11
Column: 42003_2022_3340_MOESM9_ESM.xlsx-c2_cp_COH_v3_0_symbols-CDKN1C
Caption: chips (Affymetrix). Microarray data analysis was performed using Partek® Genomics Suite® (Partek Inc. release **6**)  Supplementary Data 6

Genes (7): AK1, CCNG2, CD24, DTYMK, MCM7, PMS1, TKT
Column: 42003_2022_3340_MOESM9_ESM.xlsx-c2_cp_COH_v3_0_symbols-CDKN3
Caption: chips (Affymetrix). Microarray data analysis was performed using Partek® Genomics Suite® (Partek Inc. release **6**)  Supplementary Data 6

Genes (5): AKTIP, CCNK, E2F3, MED12, TNFRSF17
Column: 42003_2022_3340_MOESM9_ESM.xlsx-c2_cp_COH_v3_0_symbols-CHAF1A
Caption: chips (Affymetrix). Microarray data analysis was performed using Partek® Genomics Suite® (Partek Inc. release **6**)  Supplementary Data 6

Genes (6): ALCAM, CDC20, EBNA1BP2, KMT2D, MED14, POLR2H
Column: 42003_2022_3340_MOESM9_ESM.xlsx-c2_cp_COH_v3_0_symbols-CHEK1
Caption: chips (Affymetrix). Microarray data analysis was performed using Partek® Genomics Suite® (Partek Inc. release **6**)  Supplementary Data 6

Genes (7): ALDOC, CDC20, CDC25A, ECHS1, INPP5E, MLLT10, UBE2D1
Column: 42003_2022_3340_MOESM9_ESM.xlsx-c2_cp_COH_v3_0_symbols-CHEK2
Caption: chips (Affymetrix). Microarray data analysis was performed using Partek® Genomics Suite® (Partek Inc. release **6**)  Supplementary Data 6

Genes (7): AMPD3, CDC20B, CDC6, EEF1E1, MSC, PRKAR1B, VASP
Column: 42003_2022_3340_MOESM9_ESM.xlsx-c2_cp_COH_v3_0_symbols-CKAP2
Caption: chips (Affymetrix). Microarray data analysis was performed using Partek® Genomics Suite® (Partek Inc. release **6**)  Supplementary Data 6

Genes (6): CDC23, CDCA5, EEF2, MTA3, PRKD1, VAT1
Column: 42003_2022_3340_MOESM9_ESM.xlsx-c2_cp_COH_v3_0_symbols-CKS1B
Caption: chips (Affymetrix). Microarray data analysis was performed using Partek® Genomics Suite® (Partek Inc. release **6**)  Supplementary Data 6

Genes (7): ANK3, CDC25A, CDT1, EIF2S2, MTF2, PRPF4, VPS11
Column: 42003_2022_3340_MOESM9_ESM.xlsx-c2_cp_COH_v3_0_symbols-CKS2
Caption: chips (Affymetrix). Microarray data analysis was performed using Partek® Genomics Suite® (Partek Inc. release **6**)  Supplementary Data 6

Genes (6): ANTXR2, CDC25B, CEBPZ, EIF2S3, MYBL2, RRAD
Column: 42003_2022_3340_MOESM9_ESM.xlsx-c2_cp_COH_v3_0_symbols-CLPP
Caption: chips (Affymetrix). Microarray data analysis was performed using Partek® Genomics Suite® (Partek Inc. release **6**)  Supplementary Data 6

Paper: PMC9051098 (part 1 of 2)
